Gene lists read by software from the paper's tables and supplementary files (Rummagene). Names were converted to human gene symbols, whatever the organism studied; row order is not kept.

Genes (40): SLC25A1, SLC25A10, SLC25A11, SLC25A12, SLC25A13, SLC25A15, SLC25A16, SLC25A17, SLC25A18, SLC25A19, SLC25A2, SLC25A20, SLC25A21, SLC25A22, SLC25A23, SLC25A24, SLC25A25, SLC25A26, SLC25A27, SLC25A28, SLC25A29, SLC25A3, SLC25A30, SLC25A31, SLC25A32, SLC25A33, SLC25A34, SLC25A35, SLC25A36, SLC25A37, SLC25A38, SLC25A39, SLC25A4, SLC25A40, SLC25A41, SLC25A42, SLC25A44, SLC25A45, SLC25A46, SLC25A48
Column: 41398_2024_Article_2958.nxml-Table_2-Gene_Symbol

Paper: PMC11164935
